Paper: PMC5015085
Source: Rummagene, which extracts columns of genes from supplementary tables. Genes are given as human symbols even where the study used another organism, and not in the table's order.

Column: srep32818-s3.xls-lncRNA_subsets-Unnamed_30
Caption: Supplementary Dataset 3
Genes (44): AIG1, AKNA, ATP5MGL, B3GALT2, BICC1, CD2, CEP170, CXCL12, DEPDC5, DMAC1, DUSP10, FAM156B, FOXA2, FOXO3, GABRB3, HCRTR1, IL17RA, ITPRID1, KATNAL1, KIAA0040, LAMB3, LCE5A, MALRD1, NEUROG3, NRBF2, NUDT17, OGN, OLFM4, P2RX6, PCBD2, PLPPR4, RAD23B, SEC16B, SHTN1, SLC18A2, SLITRK6, SPEG, ST6GAL2, TM9SF2, TSLIG1, TWIST1, UNCX, VPS36, ZNF644

Column: srep32818-s5.xls-Significant_Correlation-Unnamed_24
Caption: Supplementary Dataset 5
Genes (94): ACKR5, ACP2, ADAMTS6, ALDH3B2, ANXA11, APOL2, ATP7A, B2M, BICDL1, CD84, CDKN2A, CDS1, CFAP74, CMPK2, DGKK, DPYS, DTX3L, DUX3, ENTHD1, EPSTI1, F2, FPR2, FSCB, GARIN5A, GDPD2, H1-7, HLA-A, HM13, HOATZ, HOXC10, HOXC8, HOXC9, IER2, IFIT3, IFIT5, IGFALS, IGLL5, IHH, IL23R, IRAK1, ISG15, ISLR, JAKMIP1, JUND, KCND3, KIF6, KRT74, KRTAP27-1, LOC400499, LTBP3, MAGEC1, MAL2, MALRD1, MED19, MVB12A, MYH11, NMI, NRXN1, OAS2, OAS3, OASL, OOEP, OR10G4, OR10G9, OR52A5, OR5M3, OTOG, PARP12, PARP14, PARP9, PIEZO2, PLEKHA4, PPIP5K1, PRAMEF8, PSMB8, RASGEF1A, RHBDL2, SHC2, SLC2A7, SORCS3, SP110, SPEF2, STMN1, TAFA4, TAP1, TAPBP, TMEM79, TRIM21, TRIM22, USP18, USP51, VTN, ZNF621, ZNFX1

Column: srep32818-s2.xls-up_mRNA-Unnamed_12
Caption: Supplementary Dataset 2
Genes (57): ADORA3, C1QA, C1QB, C1QC, C4A, C4B, CCL18, CCL19, CD163, CD68, CEP55, CHI3L1, CMPK2, CXCL10, CXCL11, CXCL9, EPSTI1, ESCO2, FGF21, FPR2, GBP1, H2AC11, H2AC16, HPSE, IFI30, IFI44L, IFI6, IFIT3, IKZF3, IL2RA, ISG15, KIF20A, KIFC1, KNL1, LILRB1, MKI67, MS4A4A, MS4A6A, MSR1, MT1G, OAS1, OAS2, OAS3, OASL, PARP12, PCLAF, PLA2G2A, RSAD2, SAA1, SIGLEC1, SPP1, STAT1, TBX5, TFEC, TRIM14, USP18, VSIG4

Column: srep32818-s2.xls-down_mRNA-Unnamed_12
Caption: Supplementary Dataset 2
Genes (16): CXCL2, CXCL8, ENAH, FOS, FOSB, HBA2, HMGCS2, HOXC10, HOXC6, HOXC8, KDM5D, PFKFB3, PTGS2, RYR3, S100A12, SELE
